Paper: PMC5422581
Gene lists read by software from the paper's tables and supplementary files (Rummagene). Names were converted to human gene symbols, whatever the organism studied; row order is not kept.

Column: main.nxml--Marker
Caption: 7 had only a low level of expression of HLA-DR and costimulatory molecules (see **Table E1**)  Flow cytometric measurement of dendritic cell markers after 7 days of culture and after a further 24 hours of incubation in LPSCD86CD40HLA-DRPD-L1CD80CD1aCD14CD11c
Genes (5): CD86, CD274, CD14, CD80, CD40
